Paper: PMC8844453
Gene lists read by software from the paper's tables and supplementary files (Rummagene). Names were converted to human gene symbols, whatever the organism studied; row order is not kept.

Column: Table1.DOCX-1-Gene
Caption: Click here for additional data file
Genes (70): PPARG, PLSCR4, CLDN11, SYNE3, FGF1, CLDN19, KCNIP2, KLHL29, PDZD2, EBF3, MYZAP, CORO2B, TMEM37, CD34, ACACB, MTURN, CAVIN2, ADRB2, CFL2, HEPACAM, RBP4, TP63, SGK2, HSPB7, SAMD5, KLB, LPL, CDO1, HYCC1, FOXN3, NDRG2, PLXNA4, CA4, DST, PLPP3, HSPB6, ITIH5, FXYD1, MAML2, GLYAT, SH3D19, PLIN1, CLMP, TLN2, ANTXR2, GPAM, ANO6, MGLL, KY, PPP1R1A, SLC35G2, LIPE, ITGA7, SCN2B, CAVIN1, DDR2, GNAI1, TIMP4, NMT2, MYLK, PLIN4, NIPSNAP3B, CD36, VWF, ASPA, ACSM5, FABP4, PAK5, GYG2, BTNL9

Column: Table1.DOCX-1-Gene_1
Caption: Click here for additional data file
Genes (67): MRAS, SIK2, PCOLCE2, GPX3, LVRN, EPAS1, GALNT15, AOC3, ARHGAP20, PREX2, ACO1, GPD1, TNS1, MCAM, SLC19A3, ADGRF5, FERMT2, CAV1, EBF1, HSD17B13, CAT, SEMA3G, ECM2, AKAP12, FAM13A, G0S2, CD300LG, GPR146, FHL1, GHR, MYOM1, EHD2, CHRDL1, LEP, GNG11, ANKRD53, LDB2, FAM149A, GOLGA8M, DTX1, TRARG1, NPR1, CCDC69, RDH5, FZD4, PALMD, SVEP1, LRRN4CL, CNRIP1, DMGDH, SLIT3, BHMT2, CIDEC, SORBS1, PDE2A, ROBO4, SPTBN1, ABCA9, KIAA0408, GPBAR1, ABCA8, CAV2, AQP7, TMEM132C, GSN, HCAR2, MRAP

Column: Table1.DOCX-2-Gene
Caption: Click here for additional data file
Genes (17): GNG11, ITGA7, PLIN1, CFL2, MGLL, MYLK, LPL, SLIT3, PLXNA4, SEMA3G, LEP, GSN, CAV2, FXYD1, PDE2A, SORBS1, NPR1

Column: Table4.XLSX-Down-regulated_genes-Table_S4_2_2_033_down-regulated_genes
Caption: Click here for additional data file
Genes (1964): KCTD12, PTPRB, CYP11A1, SPAAR, LEP, SBK3, RSPO3, FADS3, PIP5K1B, CDH13, HAP1, EFNB3, COX7A1, SGCB, AMOTL2, CNRIP1, KLHL3, ITIH5, CCDC178, SLCO1C1, CLDN11, SLC35F3, CYP26B1, IRAG1, MUC3A, PDK4, FAM162B, CDKL2, PGA5, CCL23, ZNF727, ANGPTL5, HGF, PAMR1, DKK3, CLEC14A, HSDL2, INMT, SPRY2, ASPH, ADAMTSL1, WNT9B, GABRE, LOC102724197, TMEM213, CPXM2, ADH4, RCAN1, TENM3, SLC6A2, ANKRD33B, ABCA1, ARAP3, CHGB, CAVIN2, PHYHIPL, UTRN, COQ8A, SLC22A25, ESYT1, FAM124A, HOXA3, RASGRF2, C1QTNF1, LRIG3, C1orf115, NAP1L2, CXCL12, ALDH1A3, MEOX1, C1QTNF9, PGA3, GREM2, HOGA1, CNTN6, ITM2A, CETP, ANGPTL1, KAT2B, TLCD2, AKAIN1, GPATCH11, KCNIP2, KCNMB1, HSD11B1, DPYD, B3GALT1, FRMD3, AIFM2, IL6, HSD17B2, NFAT5, TF, FRMPD2, TRPM3, CER1, RP1L1, WDPCP, WNT8A, CNKSR2, NLGN4X, GRID1, DCT, ADGRD1, TWIST2, SMIM3, PRDM16, SOBP, ACSM2B, CYP39A1, SYCE1, DPP4, NTRK2, OR2A25, PLA2G4A, ZNF502, SLC16A7, GLP2R, ACACB, NTRK3, SYNDIG1L, SPINK9, ETS2, KCNIP1, EQTN, SPARCL1, PRKAR2B, MID1, ITLN1, CASQ2, SHISA3, SORBS1, MXRA7, KLB, AADAC, ARHGEF4, TGFBR2, C1QTNF7, EIF4EBP2, FAXDC2, STS, CXCL2, SATB1, RNASE8, PAQR9, ADGRF5, S1PR1, KRT15, LRRN3, TLE4, LCN6, RBP4, CFI, NXPE4, ALPL, HOXA9, SLC1A3, CYRIA, ADM, DNAJB4, LPAR6, ELOVL3, INKA2, RXRG, LCN10, SASH1, PRDM8, PID1, ALDOC, EDA, C11orf96, MITF, PLSCR4, F3, CX3CL1, GNG2, NOVA2, ECHDC3, CALHM4, SEMA5A, USHBP1, TAFA1, TMEM170B, INPP1, ART4, TCF21, MT1M, RHOJ, SHOX, CCDC85A, AOC3, POPDC1, PLA2G5, CH25H, KCNB1, PRSS51, OR2B11, KRT17, TSPAN19, OR3A2, CBX7, USP6, ADRB1, ZDHHC15, TECTB, NDN, GYPE, ENAM, SIGLEC11, FRMD1, SCGB3A1, DTX1, CHCT1, DNAAF9, ABCA9, MAGEE2, KCNJ8, DSEL, ACSL4, VIM, CEACAM20, CBLN4, STARD8, LPIN1, P3H2, SACS, CMA1, THBD, SPATA31F3, ETV3L, GYPC, MDFIC, SLC26A3, GLB1L3, FHOD3, OXTR, PDE1A, CPNE8, SAA4, KL, ALDH3A1, CEACAM8, OR7C1, PLEKHM3, DRD2, MS4A6E, TSKS, IL33, SELP, KLF9, CLDN5, FGF1, P2RX6, ADRA2B, HSD17B11, WSCD2, FAM107A, MGARP, PAK3, NATD1, TCP11L2, SNCAIP, EFEMP1, MYO1H, CREBRF, SRL, HMGCS2, NRG1, PLPP7, AK4, ADHFE1, PIWIL4, FBXO40, TMEM252, GSPT2, LRRC34, RTL3, KALRN, KLHDC1, IL17D, PDE7B, CTNNAL1, OPRPN, ACAD11, CAPZA3, IL1R1, SPATA9, PAK5, ARHGEF40, NECTIN3, RGS6, LIPE, FAM149A, KLF11, ALB, ADRB2, TMEM273, GNG7, PELI1, LPCAT2, GOLGA8O, SLC7A14, LDB3, RAPGEF3, PPP2R1B, TMEM35A, CHST3, SCN3A, ECM2, KIAA0408, PRG4, GPRASP2, FAM13C, PELI2, MYZAP, CA4, MYL3, IRX6, MYO7B, TM4SF18, MAMDC2, OR52N4, GNAL, TRABD2B, ABCA8, PDGFD, KRT25, ATP13A4, NMRK2, SLC17A7, OLFML1, GSN, TPO, XPNPEP2, ALDH1A1, ST6GALNAC6, CNTFR, SLC19A3, MYOCD, PACRG, CFHR1, ADGRL3, OLFML2A, CYP2U1, DMD, F10, A2M, PODN, VIT, DIAPH2, KCTD16, CLEC3B, SSMEM1, PDGFRL, FCN2, CLDN10, ADGRL4, EPB41L2, MMP19, LARP6, CYP7A1, TMPRSS2, BOC, ARHGAP20, G0S2, LDLRAD2, SPRR2F, MYH2, SAA2, MCTP1, FHL5, TINAGL1, FGD4, PPP1R15A, PRRG3, PENK, ADAMTS8, PTPRM, RHOU, DOC2B, MRGPRX2, MRAP2, KIF17, DIPK2B, CACNA1G, NNAT, CDH22, EPAS1, C2CD4B, OTC, ADH1C, HCN1, GPLD1, TMEM140, DSG4, KCNE1, TMEM178A, GSTM2, CAPN11, MAOA, ACSM5, SOCS3, SYNE3, LYSMD4, GOLGA8G, GLYCTK, SLITRK2, PRELP, RNF157, TRDN, SYNE1, CSRP1, TNXB, BIN1, TMEM47, MOGAT1, LRRTM4, ELF5, TRPM6, RCVRN, RUNDC3B, HIF3A, TKTL1, KRTAP1-1, CCDC136, PRKCA, DPRX, TIMP4, ANTXR2, ABCC9, TSHB, AFP, LYVE1, SLC9A9, A4GNT, PCBP3, ESAM, PHLDB2, FAT2, ALDH1A2, MYRIP, CAB39L, TENM2, TUBB6, FRMPD1, GHR, FZD5, CDH8, TGFBR3, NTF4, LGALS12, KIF25, CUBN, DHRS3, VKORC1L1, PSD2, ADGRA2, SNCA, ADAMTS1, GOLGA8T, TSHZ2, FAM110D, PROK1, FOXI2, HSPA12A, N4BP2L1, SOD3, KBTBD13, RNASE13, ACKR5, PEAR1, GFAP, IL11RA, FCER1A, ZFP36, SCN4B, DIXDC1, APOLD1, TMEM255A, NPY4R2, MAP7D3, AKR1C2, PTX3, ADH1A, C10orf90, MBNL2, SLC22A3, PRDM5, FLNC, GPIHBP1, NMUR1, CCDC38, CLDN19, TENM1, TMTC1, KANK2, KLHL30, GARIN4, PDE1C, CHST7, NEURL3, CFL2, CCDC50, PDE11A, SEMA3G, MARK1, AKAP19, AOX1, SHMT1, TBX15, SPOCK3, OVCH2, NCAM1, SLC16A11, MUC7, LRRC8C, HMCN2, GRIK1, SLITRK3, P2RY14, DPP6, ITPRIPL1, OR5K2, C10orf71, ADAMTSL4, SLIT3, OSTN, ANGPT1, SHC3, IQSEC3, HADH, TRIM61, SLC13A2, SCD, FOSB, LDB2, ADGRA1, GRXCR2, EBF2, BRINP1, RFTN2, VEGFD, BMP2, NFIB, MAS1L, NCALD, RBPMS2, IHO1, NKAPL, HBA2, PDE2A, TMT1A, TACR1, NXPE2, IQCN, SLC4A4, KLHL21, TBC1D4, TK2, OSR1, CIDEA, PECAM1, CIMIP2B, IGIP, NACAD, FGF2, ADCY5, BHLHE41, GOLGA8N, FEZF2, INSYN2B, APOB, ISM1, WFIKKN2, KDR, WNT10B, SCN5A, ROBO3, KRT74, PROX1, KLHL31, RHOQ, SLIT2, GCNT4, LRRC70, STON1-GTF2A1L, ZSCAN4, SLC8A3, TRPC6, ABCG2, CDC42EP2, ANK2, TNFSF12-TNFSF13, PTCHD1, PPP1R12B, ANKRD35, EHD2, SSTR1, MGAT3, DHRS9, HPSE2, PMP2, ABLIM3, OR5P3, GOLGA8R, HCRTR1, PFKFB1, HOXD4, GPR75, ASB5, TP63, CARD6, GIMAP7, AVPR2, KIT, SLC7A10, EDA2R, C2CD2, CBLN1, NR3C2, CLEC10A, TMEM132C, SLC7A3, NRG2, CLIC2, SCN3B, CALCR, SLC29A4, GFOD1, ARHGAP24, CLCNKB, OGFRL1, LMO3, TRMT9B, CPS1, FSCN3, HSD17B13, EDAR, XAGE3, PPP2R2B, COL25A1, GPRASP1, DEPP1, INHBB, TPPP2, LAMA4, TAMALIN, PRXL2A, EOGT, CACNA2D1, LIPC, KLK3, GOLGA8M, ETV5, KCNC4, TMEFF2, PTCHD3, FLRT2, CD99L2, SCGB1A1, TLN2, TMC2, MAS1, CD36, IFFO2, ZFP36L2, CCDC80, HTR3C, ACTA2, ACKR1, CA3, SLC36A2, MROH2B, CCL28, PRX, CIDEC, ZC3H12B, CDKN2C, RHOXF1, LAMC3, LILRB5, LIFR, AKR1C3, TLR4, ABCA6, DDR2, CCDC152, ABCA5, DEFB124, CLDN8, PRRG1, TNNT3, ASB11, AKR1D1, SLC10A6, LGR4, TRIM2, ST8SIA2, ZSCAN23, SLC25A18, DOCK11, GIMAP6, ADH1B, CORO2B, FFAR4, NECAB1, PHYHIP, PPARA, ZDHHC2, MCAM, XDH, OVCH1, SCN2A, LMOD1, NPAS4, LYLDT1, SEMA6D, CHRDL1, CD302, FMO2, MSRA, PRRT4, LRRC3B, CPA2, NLGN1, DIPK1A, IL34, DUXA, FAM13A, RGS2, CCL14, CKMT2, HRC, MMD, CD164L2, PLIN4, SNTG2, MYL2, RIC3, PIWIL2, TPPP, ARID5B, ANKDD1A, GPR50, NEXN, ANKRD53, FABP4, SGCA, PTGIS, GEM, TMEM71, CAV2, PF4V1, SGK1, GYG2, ADRB3, GAS2L2, NPY4R, WNT11, LIX1L, MPO, PLTP, PALMD, MYH3, VWF, RASA3, BOK, ADGRB3, DST, RIMS3, DAW1, NLRP1, GULP1, VIP, ABCA10, SLC16A12, SV2C, KLHL10, SCN7A, SMAD9, HBEGF, ACTG2, PGM1, IL17RD, PDGFA, ARMS2, ARHGAP36, C22orf23, GFRAL, CCDC8, FGFBP1, RNF39, NRXN1, ACSM2A, KCTD4, MSX1, AADACL2, KRTAP13-4, CRY2, THSD7B, C16orf78, RASL11A, FFAR3, SFRP1, PALM, TWIST1, PTPRQ, EGFL6, JUN, ASPNAT, EMILIN2, MEDAG, TIE1, ZNF106, HS3ST4, ELMOD3, GNG11, ANXA3, FOXN2, AHSP, CCL24, SYT15, FERMT2, PCDHGA3, CCDC82, LPL, TEAD1, SIK2, EGF, ACSL1, EGR3, HSD3B1, EGFLAM, ESR2, KCTD8, ARHGAP26, PER2, SEMA3D, ITGA1, AMPD1, MFNG, GDA, PPBP, ALX4, SEMA3A, ARHGEF28, ACVR1C, TNS4, STXBP6, CALCOCO1, GPRC5B, PIGR, ITIH3, ZDBF2, ROBO4, CADM3, RSPO1, ZNF366, KLF4, FGFBP2, C13orf42, FILIP1, OR2L3, COL6A6, PPP1R17, HPD, MYCBP2, HSPB6, SH3D19, TNS1, CYBRD1, KCNA2, LAMA2, EGR1, CPM, GOLGA6L4, AKR1C1, GCOM1, TAC1, TRPM1, ALAS2, ACSS3, EMP1, CDCP2, CAMK1, S100B, LHCGR, MRGPRX3, GRAMD2B, FAM43A, DNAJC18, PARM1, PLAAT3, CREB5, FZD7, SPMIP8, MRAS, LAMC1, QKI, MYL7, XG, BTNL3, CALB2, VGLL3, GAL3ST1, FOXO4, FABP9, HLF, DNAH9, CXCR2, EPM2A, PHLDB1, EPHB1, CDH19, COBLL1, NMB, CD34, ALPK3, PDZD2, ID1, GAS2, TLR3, S100A4, AQP4, CALN1, NPAS3, THRSP, HCAR2, GIMAP8, SPTB, KANK3, RARRES2, GLT1D1, FAM124B, ART5, FAM228A, HBM, IL1RAPL2, LOXL4, CD93, BTNL9, PCSK5, LRCH2, CCL13, TESC, ADRA2A, ASB4, HBD, CEP112, ZNF662, WIF1, GOLGA8A, CDC14B, ZPBP, TEK, PLCH2, CYP1A1, RILP, ADCYAP1R1, KLF6, PTGDS, STX19, P2RY12, PRDM11, MTURN, DKK4, PGAP4, PYROXD2, CRHR2, FEZ1, METTL24, CAV3, GABRA4, PPM1L, IGSF10, LIPJ, HOXA4, RNASE1, SSPN, CRTAP, AKAP12, GIMAP5, HBG2, GH1, COL17A1, NRN1, SCRN2, NWD2, PTN, KCNAB1, C6orf58, NPM2, RASL10B, ABCB11, BBOX1, FGL2, LRRC74A, FGF7, NEGR1, CLDND2, MYEOV, PDE1B, ID4, MYLK, SLC25A27, C10orf105, KIF26A, ABLIM1, PYGM, FGF8, ANGPTL8, HSPB2, SEL1L2, ANKRD29, ARID5A, ME1, MPL, ARRDC3, NUDT7, KLF14, SHROOM4, ZBTB16, ALDH2, RASL12, CCDC158, GPR146, NKPD1, ELANE, ACSS2, MEST, KRT14, SGCG, CLC, CAPN3, NDRG2, ZNF728, KLF8, MRAP, GSTM5, MS4A4A, NLRP13, HOXA10, DENND2A, GPC3, SV2B, MRGPRF, GPX3, TMOD2, SOX17, CALCRL, AQP7, PC, BTNL2, FXYD1, TP53AIP1, KCNJ16, C14orf180, RGCC, B3GAT1, LCE3A, ATOH8, CTNNA3, BST1, SLC28A3, TLL1, ADGRG4, SLC4A1, HP, WFDC8, SCARF1, NR3C1, ADAMTS3, MIA2, SELENOP, MICU3, C1orf185, FIGN, EEPD1, HAAO, SGK2, ABTB3, FMOD, NXNL1, TCN2, HORMAD2, TMEM236, ABCB5, KLF10, CPAMD8, SLC24A4, EMCN, CIMIP6, STAB2, CYP46A1, GYS2, CCDC169-SOHLH2, STAT5B, OR7A5, ASPA, SLC47A2, SLC51B, APOL5, RFX2, UTS2B, LRP1, EBF1, PLD5, MGAM2, SMIM35, CCDC144A, CAVIN1, SYNPO2, LURAP1, CNN1, HEPACAM, SLC2A4, AHNAK, KCNS1, FAM89A, PI16, ATP1A2, ITIH2, SORBS2, ITGA7, HOXA7, TNFRSF10D, AVPI1, TNMD, CEBPA, MECOM, AQP1, GPR15, PTGS2, NPR2, CHST9, PCDH9, UBL4B, TERB2, VGLL2, CACHD1, ACAA2, SULT1C4, VWCE, CLCA4, PDZRN3, IRAK3, CLCN4, GLYAT, CHL1, KLRF1, MOCS1, PCARE, KHDC3L, MYOC, RASSF6, GRK3, CSN1S1, VSTM4, PPDPFL, SMIM10L2A, PF4, JADE1, CTXN3, SFTPA1, SH3TC2, ANO6, SMLR1, PTF1A, DGKI, CGB7, SPTBN1, TMEM100, COL14A1, KCNA5, FAM184A, LGI4, PCDH18, SOSTDC1, VAT1L, EDNRB, HSPB7, SAMD5, POU6F1, NPR3, FAM170B, GPR34, MGST1, PLA2R1, NOTCH4, LPA, PFKFB3, DPYSL2, CLCN1, TCF7L2, PCDHGB7, PIK3R1, IL13, MTCL3, PTGER3, NPY2R, RELN, NODAL, PROK2, PPP1R16B, MYADM, RCBTB2, CHGA, GPM6B, UNC13C, CRYAB, HYAL1, RGS7BP, DMRT2, CSRNP3, PTGFR, SGCZ, ARHGEF15, GRIN2B, CYYR1, AMBN, SCTR, MYOM2, MRGPRX4, PDE3B, MRC1, SCN4A, HAS3, SLC2A12, DCDC2, GPAT3, FLI1, SLC5A1, ANKRD65, TULP2, TRIM29, PARD3B, RUNX1T1, BEND2, AKAP6, EYS, PLN, HFM1, STAC2, ZNF471, NDNF, SGCE, SLC35G2, MSRB3, VSIR, PCNX1, ADGRL2, LVRN, CRB2, SCN2B, SOCS2, JPH4, MFAP4, CAT, USP53, DEFB132, SRPX, RASSF9, CLIC5, ETV1, LHFPL6, POU2AF2, PLCXD3, CSRNP1, AMOTL1, PALM2AKAP2, PARVA, TMIE, MEF2C, DCDC2C, GABRA2, CDH5, OR5P2, HYCC1, CLMP, TTC28, SMIM9, C16orf82, SCN11A, JCHAIN, LRRC38, GLDN, MASP1, PLPPR1, PKNOX2, C11orf87, F13A1, ASXL3, PLAAT5, CLVS1, ARC, FAM3D, CX3CR1, C8orf34, CCL21, TSHR, C1GALT1C1L, SMYD1, ARHGAP6, MYOM1, OR1E1, PSG1, LONRF3, NRP1, ST6GALNAC3, PROS1, AVP, ERICH4, IRX1, TMEM88, PIK3C2G, TMBIM1, PTPN21, TRHDE, ATP2B4, DBX2, TTC7B, KY, EDN1, ANKDD1B, CTIF, OXGR1, NGFR, AGMO, EMILIN3, SAMD4A, LOXHD1, SAA1, MOB3B, KLF2, NIPSNAP3B, CRIPTO, COLGALT2, MAPK10, BMPER, FBLN1, TRIM50, DNASE1L3, PPM1F, MET, HOXA2, SOX7, MAML2, MAP2K6, TSPAN11, PLCZ1, CPEB1, IRS2, DAB2IP, CD300LG, CDH23, TCEAL6, MYH11, MAP3K8, TMCC3, STAT5A, SPATA22, MMRN2, ATP13A5, CD248, ADAMTS5, MPPED2, LMX1A, SYNM, EIF3L, CCBE1, SLC35F1, ANGPTL2, KCNA1, RGN, NRIP2, GMNC, RASA4, SH3BGRL2, LUZP2, LIMS2, GPAM, KLHL29, STARD9, SHE, CIMAP1C, DHRS7C, NSG1, SLC22A11, KIAA1614, LAMA3, PRCD, NR5A2, FAT4, HHATL, ADD3, CPED1, ABCD2, NAALADL1, MTMR10, AADACL4, DLG2, ALK, ADRA1A, CDO1, BCL6, HHIP, ADIPOQ, TDRD10, ENDOU, SOX5, RND3, ADH6, SLC14A2, NEDD9, FOXP2, TMEM220, ZEB2, CR1, MPDZ, ENTREP1, STX11, FBXO32, PCOLCE2, KCNT2, OR2L2, ECSCR, CDKN1C, AFAP1L1, ASTN1, FXYD2, WLS, GOLGA8S, KCTD14, CMTM5, VSIG4, MROH7, EPCIP, PTCH1, REV3L, FGF17, PPL, OR2T4, RRAS2, ACO1, EIF4E3, SLC25A34, CLIP4, MLXIPL, TIPARP, RNASE7, KLHL40, COL4A3, SPRY1, DES, LHX6, NPAP1, RBP7, PLP1, HTR2A, SNTB2, SIM1, GDPD5, RCAN2, DACT2, HOXD3, NYAP1, NAALAD2, RPS6KA3, LRFN5, KLHL13, ZEB1, PPARGC1A, AASS, YAP1, NR4A3, SLC25A25, PLCL2, CNTNAP3, NOS1, ZNF423, CDH12, ACVRL1, FREM1, GPR149, EHHADH, RAX2, SELE, CCL16, RNF112, CCN5, FNDC4, PDE8B, CTTNBP2, PAPPA2, TRPC1, UGT2B28, HOXA5, PLIN1, HTR4, TMEM196, NCOA7, FOS, DEFB118, ERVFRD-1, AADACL3, KLHL33, KLK7, LGR6, ITGA9, GABARAPL1, ERG, KCNMB2, PHKG1, OPN4, SPHKAP, DCUN1D3, EPS8, PGM5, HPR, CLEC4G, FIGLA, C7, ABCG8, CPA1, TNS2, IL17B, GAS1, EHBP1, CCDC69, ADAMTS18, GRIP2, CLXN, DPT, CLEC1A, MGAT4C, NTN5, DMRT3, ACADS, ANGPTL4, FPGT-TNNI3K, SLC15A5, CCDC141, PLAGL1, SNCG, B4GALT6, HBZ, RERGL, PRKD1, CHRNA2, EPDR1, PRUNE2, LDHD, GAS7, FGD5, CEP68, MATN2, JAM2, HCAR3, GOLGA8K, LRRN4CL, DPYS, OR2A42, TCF15, DPY19L2, MYH1, PLAC9, ANGPT4, SEMA6A, SHANK3, EGFR, PDLIM4, PRNP, NR4A1, ARHGAP42, URAD, MMP27, ABRA, KCNH8, ICAM2, CRIM1, CRHBP, AFF2, CXCL3, PLPPR4, GKN1, VLDLR, SVEP1, ATP1B2, NPR1, TNFRSF8, POU3F3, C6, JPH2, CNR1, JAM3, HSPA12B, TAL1, SCN9A, PRICKLE2, NMT2, PAX3, ANXA1, BMP5, SERPINF1, PLA2G2A, GALR1, HBB, ABCB1, HBA1, RBMS3, UTY, MAP1B, ABI3BP, ISLR2, USP44, SYN2, FMNL2, RNF186, TCEAL2, EPB42, ANKK1, SYNPO, PCCA, F8, KANK1, CFP, OR2L13, ADAMTS9, ENPP2, WASF3, TTPA, ADGRG3, UGP2, OR51E1, STXBP1, ECRG4, GPBAR1, SAA2-SAA4, ABHD6, ARHGEF6, ALKAL2, FAM181A, PM20D1, CELF2, DAAM2, TREH, PTGER4, CADM2, EVC2, LEPR, KRT5, ADCY4, FOXN3, RASIP1, FAM47E-STBD1, PCDHB4, EBF3, FZD4, GLRA3, SMIM21, PROKR1, PDP2, DGAT2, ACADL, PECR, AVPR1A, SCHIP1, RYR3, RASD1, DLGAP2, APBA1, RPE65, RDH5, SLC27A6, FOLR2, EPHA2, TPPP3, GRK5, MYCT1, PRKN, AMY2B, GBE1, PTCH2, PPARG, PLEKHH2, PCDHGA9, RBMS2, ZSWIM2, KCNJ2, ENPP6, RPS4Y1, BMP3, CSF3, SKAP2, PDLIM3, GALNT15, ZC3H12C, PREX2, MGLL, GALNT8, PKHD1L1, LOC102723475, CNGA1, RNF180, LAMC2, MYOZ2, RGPD8, DCN, DUSP1, RNASE4, TMEM37, STON1, SERTM2, SCARA5, TACC1, SYPL2, MSTN, SPX, SMIM10, ABCC6, BACH2, PTH1R, TAGLN, GABRG1, KCNA4, PLD1, PCK1, SH3RF2, INTS6L, CYGB, SLC1A7, SULT1C3, HRNR, OR2A1, LIMCH1, GNAI1, SFTPB, PMEL, ZCCHC24, DSC1, GIPC2, KLK2, ANGPTL7, MYO16, PXDC1, IGFBP1, C18orf63, PPP1R3G, EPB41L4B, MMRN1, PPP1R14A, ANO3, TCEAL7, C19orf12, PNMA8B, UST, SPRR2B, RARB, OGN, C8orf88, RGMA, CD200, CCM2L, MS4A4E, DMGDH, PLXNA4, ACSM3, ITGB1BP1, MAF, MMP28, CNTNAP3B, RNF125, C4BPA, CCN1, TFPI, RASL10A, NMNAT2, PPP1R1A, ACSM1, MPZ, ACTN3, SERPIND1, CD209, SERTM1, FBLN5, EZH1, ADGRD2, GRIA4, ADAD2, TCEAL5, TRARG1, RRAGD, SLC5A4, PAPOLB, BANK1, TTLL10, MYOM3, FRMPD4, IFNE, DUSP6, MT1X, ADAM33, SIRPA, LCN15, AK5, IFNA8, ITSN1, MME, TMPRSS11F, MAP1LC3C, CLEC4M, PYGL, ZNF677, FSTL1, DNAH6, CYP3A4, PTGDR2, GOLGA8Q, ARL4A, BMP6, CTSG, GPD1, ARRDC4, MUC15, WSCD1, ANTXRL, ALDH1L1, THSD1, APBB1IP, STBD1, APOD, LAMB3, LRRTM2, C3, GOLGA8F, LMO2, PKDCC, LTBP4, CLRN3, PNPLA2, HOXA6, PTPRZ1, ZCCHC12, LRRC2, TBXT, KDM4E, RGL1, KLHL4, MLIP, PINLYP, TMOD1, GPR42, FGF16, NKAIN2, APCDD1L, MAB21L1, MEIS2, RECK, GPR142, CCDC3, CDNF, KIRREL1, AGPAT2, ATF3, PCDHGB6, ACKR3, LCA5, DMTN, PLPP3, BHMT2, SLC22A12, PRIMA1, EGR2, GRIA2, TXNIP, RETSAT, FCER2, EDN3, NT5E, MYL9, GFRA2, CFH, IGFN1, AOC2, CDH20, ACKR4, MARCO, CYP1A2, CITED1, MAFF, FRRS1L, PKD2, BNC1, EMX2, PER1, PCYOX1, MFAP5, CYTL1, SPTA1, TEX26, TYRO3, ZFPM2, GPR17, CRTAC1, MASP2, ECHDC1, PLPP1, STOX2, GDF10, RAB3C, STK32A, HAS1, GIMAP1, TEF, CLCA1, FOXO1, BTN1A1, GOLGA8H, CCL2, THRB, NAV2, ANKRD20A1, IGF1, MEOX2, RNF150, FILIP1L, XKR4, CES1, FHL1, SLCO1A2, HABP4, ARHGAP31, PTPN14, EML5, DLK2, APCDD1, KCNH5, TSPAN7, PDGFRA, IGFBP6, ATP8B4, KLF15, DLC1, PEMT, CABP1, FLT4, WDR86, BMX, PCDHGA2, THSD7A, CFD, CRYBG3, TSLP, LAMA1, DENND2C, FBLN2, CAV1, TBX18, OR10A3, SMIM10L2B, ZNF483, ARHGAP10, ARHGEF10, PCDHB15
